Source: Rummagene, which extracts columns of genes from supplementary tables. Genes are given as human symbols even where the study used another organism, and not in the table's order.

Genes (110): ABCB1 ACE ACHE ADAM17 ADRA1B ADRA2A AKT1 ALOX15 APP BACE1 BCL2 BCL2L1 BRAF CDK2 CES1 CHRNA4 CHRNA7 CNR1 CNR2 CSNK2A1 CYP19A1 CYP1B1 CYP2D6 DAPK1 DNMT1 DPP4 DRD2 DRD3 DYRK1A EGFR EPAS1 EPHX1 EPHX2 ERBB2 ESR1 ESR2 F10 F2 FGF1 FGF2 FGFR1 FLT1 GABBR1 GRM2 GRM3 GRM5 GSK3B HIF1A HPSE HSP90AA1 HTR1A HTR2A IGF1R IKBKB IL1B IL6 INSR JUN KIT MAOA MAOB MAP2K1 MAPK3 MAPT MET MMP13 MMP14 MMP3 MMP9 NLRP3 NOS2 NR1H4 NR1I2 NR3C2 OPRM1 PARP1 PGR PIK3CG PIK3R1 PLG POLB PPARA PPARG PRKCA PRKCB PSEN2 PTGER3 PTGS2 PTPN11 RARA RPS6KA3 RXRA SCD SELP SERPINE1 SHH SLC6A3 SLC6A4 SRC SSTR2 STAT1 STAT3 TERT TLR9 TNF TRPV4 TTR VCP VDR VEGFA
Column: DataSheet3.xlsx-Table_S9-Supplementary_Table_S9_Compound-Target_PPI_Network
Caption: Click here for additional data file

Genes (115): ACE ACHE ACP1 ADAM17 ADRA1B ADRA2A AHR AKR1A1 AKT1 APEX1 APP BACE1 BCL2 BCL2L1 BRAF CD38 CDK2 CDK6 CFTR CHRNA4 CNR1 CNR2 CSNK2A1 CTSD CYP17A1 CYP19A1 CYP1B1 CYP2D6 DNMT1 DRD2 DRD3 DRD4 EGFR EPAS1 EPHX2 ERBB2 ESR1 ESR2 F2 FAAH FGF2 FGFR1 FLT1 FLT3 GABBR1 GPBAR1 GRM2 GRM3 GRM5 GSK3B HIF1A HMGCR HSP90AA1 HTR1A IGF1R IKBKB IL1B IL2 IL6 INSR JUN KDR KIT MAOA MAP2K1 MAPK3 MAPT MET MMP13 MMP14 MMP2 MMP3 MMP9 MPO NLRP3 NOS2 NOX4 NR1I2 NR3C1 PARP1 PGR PIK3CG PIK3R1 PLG POLB PPARA PPARG PRKCA PRKCB PTGER3 PTGS2 PTPN11 RARA REN RXRA SELP SERPINE1 SHBG SHH SLC6A3 SLC6A4 SRC SSTR2 STAT1 STAT3 TERT TLR9 TNF TNFRSF1A TRPV4 TTR TYR UGT2B7 VCP VEGFA
Column: DataSheet3.xlsx-Table_S9-Unnamed_1
Caption: Click here for additional data file

Genes (135): ABCB1 ACE ACHE ACP1 ADAM17 ADRA1B ADRA2A AHR AKR1A1 AKT1 ALOX15 APEX1 APP BACE1 BCL2 BCL2L1 BRAF CD38 CDK2 CDK6 CES1 CFTR CHRNA4 CHRNA7 CNR1 CNR2 CSNK2A1 CTSD CYP17A1 CYP19A1 CYP1B1 CYP2D6 DAPK1 DNMT1 DPP4 DRD2 DRD3 DRD4 DYRK1A EGFR EPAS1 EPHX1 EPHX2 ERBB2 ESR1 ESR2 F10 F2 FAAH FGF1 FGF2 FGFR1 FLT1 FLT3 GABBR1 GPBAR1 GRM2 GRM3 GRM5 GSK3B HIF1A HMGCR HPSE HSP90AA1 HTR1A HTR2A IGF1R IKBKB IL1B IL2 IL6 INSR JUN KDR KIT MAOA MAOB MAP2K1 MAPK3 MAPT MET MMP13 MMP14 MMP2 MMP3 MMP9 MPO NLRP3 NOS2 NOX4 NR1H4 NR1I2 NR3C1 NR3C2 OPRM1 PARP1 PGR PIK3CG PIK3R1 PLG POLB PPARA PPARG PRKCA PRKCB PSEN2 PTGER3 PTGS2 PTPN11 RARA REN RPS6KA3 RXRA SCD SELP SERPINE1 SHBG SHH SLC6A3 SLC6A4 SRC SSTR2 STAT1 STAT3 TERT TLR9 TNF TNFRSF1A TRPV4 TTR TYR UGT2B7 VCP VDR VEGFA
Column: DataSheet3.xlsx-Table_S10-Supplementary_Table_S10_Network_analysis_result_for_PPI_network_of_ELZC_action_on_ARHL
Caption: Click here for additional data file

Genes (10): AKT1 APP EGFR HSP90AA1 IL6 MAPK3 SRC STAT3 TNF VEGFA
Column: fphar-12-719267.nxml--Target_name
Caption: APP, TNF, HSP90AA1, EGFR, and SRC are the top 10 targets as listed in **Table 2**  Top 10 Key targets of ELZC acting on ARHLVEGFAAKT1IL6MAPK3STAT3APPTNFHSP90AA1EGFRSRC

Genes (365): ABCB1 ABCC1 ABCG2 ACE ACHE ACP1 ADAM17 ADORA1 ADORA2A ADORA3 ADRA1A ADRA1B ADRA1D ADRA2A ADRA2B ADRA2C AHR AKR1A1 AKR1B1 AKR1B10 AKR1C1 AKR1C2 AKR1C3 AKR1C4 AKT1 ALDH2 ALK ALOX12 ALOX15 ALOX5 AMY1A APEX1 APP AR ARG1 ATP12A ATP1A1 AURKB AVPR2 AXL BACE1 BCHE BCL2 BCL2L1 BRAF CA1 CA12 CA13 CA14 CA2 CA3 CA4 CA5A CA5B CA6 CA7 CA9 CAMK2B CBR1 CCNB3 CD38 CD81 CDC25A CDC25B CDC25C CDK1 CDK2 CDK5R1 CDK6 CES1 CES2 CFTR CHRM2 CHRNA3 CHRNA4 CHRNA7 CNR1 CNR2 CSNK2A1 CTRC CTSD CXCR1 CYP17A1 CYP19A1 CYP1B1 CYP2C19 CYP2C9 CYP2D6 CYP3A4 CYP51A1 DAPK1 DHCR7 DNM1 DNMT1 DNPEP DPP4 DRD2 DRD3 DRD4 DYRK1A EGFR ENPP2 EPAS1 EPHX1 EPHX2 ERBB2 ESR1 ESR2 ESRRA F10 F2 F2RL1 FAAH FABP1 FABP2 FABP3 FABP4 FABP5 FASN FDFT1 FFAR1 FGF1 FGF2 FGFR1 FKBP1A FLT1 FLT3 FNTA FUCA1 FUT4 FUT7 G6PD GABBR1 GABRA1 GABRA2 GBA1 GBA2 GLO1 GLRA1 GLUL GPBAR1 GPR35 GRIK1 GRIK2 GRK6 GRM2 GRM3 GRM5 GRM6 GRM8 GSK3B HAO1 HDAC1 HDAC3 HDAC6 HIF1A HMGCR HPSE HRH3 HSD11B1 HSD11B2 HSD17B1 HSD17B2 HSD17B3 HSD17B7 HSF1 HSP90AA1 HTR1A HTR2A HTR2B HTR6 IDO1 IGF1R IKBKB IL1B IL2 IL6 INSR ITGA2B JUN KCNA3 KCNH2 KCNK2 KDM4E KDR KIT KLK1 KLK2 LGALS3 LGALS9 LPAR1 LPAR2 LPAR3 LPAR4 LPAR5 LPAR6 LTB4R LYPLA1 LYPLA2 MAOA MAOB MAP2K1 MAPK14 MAPK3 MAPK9 MAPT MCL1 MET METAP2 MME MMP12 MMP13 MMP14 MMP2 MMP3 MMP9 MPEG1 MPG MPO MYLK NAE1 NEK2 NEK6 NLRP3 NMUR2 NOS2 NOX4 NPC1L1 NQO2 NR1H2 NR1H3 NR1H4 NR1I2 NR1I3 NR3C1 NR3C2 NUAK1 ODC1 OPRD1 OPRL1 OPRM1 PARP1 PDE4B PDE4D PFKFB3 PGD PGF PGGT1B PGR PIK3CG PIK3R1 PIM1 PKN1 PLA2G10 PLA2G1B PLA2G2A PLA2G2C PLA2G5 PLG PLK1 POLA1 POLB PPARA PPARD PPARG PPM1B PPP1CC PPP2CA PPP2R5A PREP PRKCA PRKCB PRKCD PRKCE PRKCG PRKCH PRKCQ PRSS1 PSEN2 PTAFR PTGDR PTGER1 PTGER2 PTGER3 PTGER4 PTGES PTGFR PTGIR PTGS1 PTGS2 PTK2 PTPN1 PTPN11 PTPN2 PTPN6 PTPRF PTPRS PYGL RARA RASGRP3 REN RORA RORC RPS6KA3 RXRA SAE1 SCD SELP SERPINA6 SERPINE1 SF3B3 SHBG SHH SIGMAR1 SIRT1 SIRT2 SIRT5 SLC22A12 SLC22A6 SLC5A2 SLC6A2 SLC6A3 SLC6A4 SOAT1 SQLE SRC SRD5A1 SRD5A2 SREBF2 SSTR1 SSTR2 SSTR3 SSTR4 SSTR5 ST3GAL3 ST6GAL1 STAT1 STAT3 SYK TACR2 TAS2R31 TBXA2R TBXAS1 TDP1 TERT TLR9 TNF TNFRSF1A TNKS TNKS2 TNNC1 TOP1 TOP2A TRPA1 TRPV1 TRPV4 TTR TYR UGCG UGT2B7 VAV1 VCP VDR VEGFA XDH
Column: Table2.xlsx-Table_S2-Unnamed_1; DataSheet1.xlsx-Table_S3-Unnamed_1; DataSheet1.xlsx-Table_S4-Supplementary_Table_S4_Three_topological_feature_values_of_Compound-target_network; DataSheet1.xlsx-Table_S4-Unnamed_1
Caption: Click here for additional data file

Paper: PMC8650627
